Paper: PMC7387668
Source: Rummagene, which extracts columns of genes from supplementary tables. Genes are given as human symbols even where the study used another organism, and not in the table's order.

Column: fcell-08-00612.nxml--FL_Supportive_Stroma
Caption: expressed by hepatoblasts or other stromal cells, such as stellate cells or pericytes (see **Table 2**)  Cytokine signaling in fetal liverPathway involvedKITLANGPTL2ANGPTL3FLT3LTPOCSF1EPOCXCL12IL-7IGF2
Genes (9): ANGPTL2 ANGPTL3 CSF1 CXCL12 EPO FLT3LG IGF2 IL7 TPO
